Paper: PMC6759945
Gene lists read by software from the paper's tables and supplementary files (Rummagene). Names were converted to human gene symbols, whatever the organism studied; row order is not kept.

Column: fgene-10-00888.nxml--Gene
Caption: revealed a more pronounced pattern of results. Six genes survived corrections for multiple testing (**Table 2**)  Genome-wide significant gene-based associations for AuroraDSPC3orf20PRR16CNOT4MUC17NR2C2AP
Genes (6): CNOT4 DSP FAM194C MUC17 NR2C2AP PRR16
